Paper: PMC6731690
Gene lists read by software from the paper's tables and supplementary files (Rummagene). Names were converted to human gene symbols, whatever the organism studied; row order is not kept.

Column: pnas.1816661116.sd01.xlsx-Table_X_BMP-Unnamed_1
Genes (82): ABHD17C, ADM, ARID3A, ARID5A, ATOH8, BCOR, BMF, CABLES1, CEBPG, CHST3, CMTM4, CXCR4, CXXC5, DEPP1, EEIG1, EFNB2, ELOVL4, ENC1, ERF, FAM110A, FGF18, FOXC2, FZD1, GADD45A, GADD45B, GATA2, GATA3, GATA6, GBA2, GJA4, GLIS2, HEY2, ID1, ID2, ID3, IFFO2, JAG1, JAG2, KCTD15, KDM7A, LFNG, LNX2, LRRC4, MAP3K1, MBOAT1, MEX3B, NOG, NRARP, PDGFA, PDGFB, PHLDA1, PIM3, PLK2, PTGS2, RELT, RGPD5, RGPD8, RHOB, SEMA3G, SERTAD1, SGK1, SHB, SIK1, SIX4, SKI, SKIL, SMAD6, SMAD7, SMAD9, SNAI1, SOX13, SOX18, SYDE2, TAMALIN, TCIM, TLE3, TRIM8, UNC5B, ZBTB2, ZDHHC23, ZNF114, ZNF654

Column: pnas.1816661116.sd02.xlsx-Table_Y_ENG_BMP9-Unnamed_1
Genes (53): ABHD17C, ADM, ARID3A, ARMC7, ATOH8, BCOR, CABLES1, CDC42EP4, CXCR4, CXXC5, DEPP1, ENC1, ERF, FGF18, FOXC2, GADD45B, GATA2, GATA3, GATA6, GJA4, HEY2, ID1, ID3, IRF2BP2, KCTD15, KDM7A, LRRC4, MAP3K8, MMD, NOG, NRARP, PDGFB, PHLDA1, PLK2, PRICKLE2, PTGS2, RHOB, SAV1, SERTAD1, SGK1, SIK1, SKIL, SMAD6, SMAD7, SNAI1, SYDE2, TAMALIN, TCIM, TRNP1, TXNIP, WTIP, ZBTB2, ZNF654

Column: pnas.1816661116.sd03.xlsx-Table_Z_overlap-Unnamed_1
Genes (43): ABHD17C, ADM, ARID3A, ATOH8, BCOR, CABLES1, CXCR4, CXXC5, DEPP1, ENC1, ERF, FGF18, FOXC2, GADD45B, GATA2, GATA3, GATA6, GJA4, HEY2, ID1, ID3, KCTD15, KDM7A, LRRC4, NOG, NRARP, PDGFB, PHLDA1, PLK2, PTGS2, RHOB, SERTAD1, SGK1, SIK1, SKIL, SMAD6, SMAD7, SNAI1, SYDE2, TAMALIN, TCIM, ZBTB2, ZNF654
